Paper: PMC9826789
Gene lists read by software from the paper's tables and supplementary files (Rummagene). Names were converted to human gene symbols, whatever the organism studied; row order is not kept.

Column: 41392_2022_1248_MOESM1_ESM.docx-1-Name
Caption: Based on a drug library consisting of 4**1**  Supplementary information
Genes (26): ALDH18A1 ANXA1 BZW2 CLIC4 COPS7A EIF3M IDI1 IPO11 L1CAM LMAN2 MAGI3 MMS19 MOCOS NAMPT NMT1 NSUN4 OTUD5 PDIA6 PGM3 PRKDC RFC4 STK4 STT3B TLN1 USP9X VDAC2

Column: 41392_2022_1248_MOESM1_ESM.docx-3-Name
Caption: Based on a drug library consisting of 4**1**  Supplementary information
Genes (20): ACAT2 AGL AGPAT3 BRI3BP CKAP5 EIPR1 ERCC5 FYN GPR180 IQGAP2 NIBAN1 PIK3R4 PPM1G PPOX PRKAB1 RABGGTB SAMM50 TTC1 WDR3 ZFPL1
